Paper: PMC13464297
Gene lists read by software from the paper's tables and supplementary files (Rummagene). Names were converted to human gene symbols, whatever the organism studied; row order is not kept.

Column: mmc1.pdf-60-HD1; mmc1.pdf-60-HD1_1; mmc1.pdf-61-HD1; mmc2.pdf-192-HD1; mmc2.pdf-192-HD1_1; and 1 more
Genes (5): HDAC3, HDAC4, HDAC2, HDAC6, HDAC5
